Paper: PMC6164768
Gene lists read by software from the paper's tables and supplementary files (Rummagene). Names were converted to human gene symbols, whatever the organism studied; row order is not kept.

Column: marinedrugs-16-00316.nxml--Gen
Caption: identification. The identified proteins are involved in signal transduction pathways, glucose and redox metabolism (**Table 1**)  List of proteins whose levels were decreased with 20 μM (+)-Apl-1 treatmentUBC1GLO1CLIC4TXNDC5LDHBTPI1TALDO1TXNRD1ANXA1PYCR1
Genes (8): KRT7 TKT VIM PRDX4 GFUS SULT1E1 VDAC2 RACK1
